Paper: PMC11067758
Source: Rummagene, which extracts columns of genes from supplementary tables. Genes are given as human symbols even where the study used another organism, and not in the table's order.

Column: main.nxml-Table_2-Target1
Genes (17): ACTB CAT CLDN1 CLDN2 CLDN5 GAPDH GPX2 GPX7 GSR HMOX1 KEAP1 MUC2 NQO1 OCLN PRDX1 SOD1 TJP2

Column: main.nxml-Table_4-Genes1; main.nxml-Table_5-Genes1; main.nxml-Table_6-Genes1; main.nxml-Table_7-Genes1
Genes (14): CAT CLDN1 CLDN2 CLDN5 GPX2 GPX7 GSR HMOX1 MUC2 NQO1 OCLN PRDX1 SOD1 TJP2
